Gene lists read by software from the paper's tables and supplementary files (Rummagene). Names were converted to human gene symbols, whatever the organism studied; row order is not kept.

Genes (6): BDNF, CNTF, FGF2, NGF, NTF3, VEGFA
Column: bpl-1-1-bpl150020.nxml--Growth
Caption: factor (CNTF), insulin-like growth factor (IGF-1) and vascular endothelial growth factor (VEGF) (see also **Table 2**)  The discussed growth factors and their effect on neurogenesisFactorBDNFNT-3NGFCNTFFGF-2IGF-1VEGF

Paper: PMC5939189
